Gene lists read by software from the paper's tables and supplementary files (Rummagene). Names were converted to human gene symbols, whatever the organism studied; row order is not kept.

Genes (1792): OLIG1 RAD21 NCAPG2 TACC3 ANK3 WNT2B LRRC3B ETV1 ERBB4 P4HA1 CHRM3 SYNE1 B3GALT2 FOXP2 CALD1 IFITM3 FGF10 RAMP1 STK33 CENPU TPTE2 SEMA3A CACHD1 TPI1 NKAIN3 RPRML PLCB1 NHS ITGB3BP CKAP2L ADD3 IL1RAPL1 NMNAT2 NRG2 CSMD2 CA13 CPAP SCN3A ZEB1 DMD HS3ST3A1 ZMAT4 RNF19B ASXL3 NPAS3 GOLIM4 RBMS1 PREX1 SPRY1 PLTP BUB3 SGO1 CCL2 PDE4DIP OPHN1 FAM162A MAST4 SHROOM3 CNTN3 EMP1 FBXL2 PPP1R9A TBC1D4 BHLHE22 RRAS2 PPM1E HDDC2 GALNTL6 GPC6 MELK DNER SLC26A4 ADARB2 INA LRIG1 ARHGAP12 ZHX2 CDCA8 CYBA ZNF365 ST3GAL1 RAB13 CCNB2 SPARC STMN4 HMGB3 PPP2R2B ALDH2 DECR1 FUT8 LARGE1 SESN3 KLHL1 RYR2 VAT1L ATRNL1 RFTN1 PPM1K ITGA6 NMB SPC25 NBEA PTPRE RIMS2 MTHFD2 LAMB1 HAUS8 OLFM2 HIVEP3 WDR76 GRIA3 SSTR2 RIN2 FGF14 SNCA FGFBP3 EGLN3 ANXA5 SYPL1 FAM184A CAMK4 CHST8 CCDC30 UST ZBTB18 CENPA DEK HJURP TTYH1 DOCK9 PTPRZ1 BRINP2 KLHL35 ACAT2 B3GAT2 ADCY2 CDCA5 GNG5 ZNF804A CEBPB NIM1K ZIC1 DST TMEM158 TSHZ2 ABHD3 GBE1 FRY MROH8 SPON1 KLHDC8A CNTNAP5 S100A11 FRRS1L MGAT4C ACTN1 ZMAT3 GRIK3 NRGN SERINC5 CCDC200 DLX5 PSD3 NEDD9 FEZF2 ZNF521 SLC2A3 NLGN4X CYP39A1 SEZ6L2 NEGR1 ELF1 H2AC6 NASP SH3GL2 SEMA6A RBFOX1 ERBIN ID1 NUF2 PRKG1 TNRC6A LMO1 AXL TRAF3 VIM ADCY1 KCNAB1 PDE1C RCAN1 NAV2 PLCH1 LSAMP NKAIN2 KCND2 CACNA1B TUBA1A NALF1 DLC1 DNAJB1 GULP1 FGFR1 STK3 RNF182 UBB RETREG1 NNAT S100B MRC2 PARPBP HECTD2 TAGLN TCF7L1 DSN1 CADPS2 KCNQ3 CCDC160 IRS2 KNSTRN SLC1A1 HSPH1 SMAD9 DLGAP1 KIF15 WEE1 PTH2R NECAB1 PDZRN3 RTKN2 OLFM1 MFNG FABP6 SYT14 HIBADH DNAJC6 SH3KBP1 CNR1 ARHGAP28 NAV1 PLEKHG1 AKAP12 PTCH2 C1orf21 NUDCD2 DCLK3 DLX2 HMGN2 MAP1B CHPT1 SNTB2 TMEM117 FBN2 MSN CDC25C PDE10A HADHB TRPM3 FHIT ARHGAP44 CACNA1C SHISA9 RGMA NOVA1 HSPA1B TIMP2 WNT5B CLMB CDCA7L SOX2 PHLDA1 SAT1 CAP2 HDX CLIC4 LY6H RORA CNTN4 SGCD BTG2 MAML3 LRATD2 BNIP3 JAZF1 SGIP1 EGR1 ACTN2 CLMP MYO1E LMO4 ARHGAP18 FLRT2 MCM4 ETS1 PIP4K2A CTNNA2 FUOM AKAP7 CAST SEMA3E KCNQ5 FABP5 SYT4 PRKCG PLCB4 MCM7 RAD51AP1 SASH1 RAPGEF2 SELENOP SPATA9 WWC2 GABRB3 SEL1L3 DHCR24 IDI1 OBSL1 DUSP4 NDRG4 NEXMIF UNC13C CDK6 TMTC2 SERF2 BUB1B FBXL7 PRICKLE1 EML1 ID3 RNF180 ENKUR SDK2 PCBD2 CEP83 PLK2 AHCYL2 EMX1 ZNF730 QKI SSPN PLPP3 MYH9 HMGN3 LRRIQ1 PDE3A ZFHX4 SCG2 SOX5 GNAO1 CACNA2D1 SIPA1L1 PHLPP1 GPD2 PLXNA4 NQO1 FNDC3B LRRC4C CADM2 CHRDL1 KAZN MT-ND2 SLC24A3 BIRC5 TNR BCAT1 CST3 PCNA PON2 ANK2 HEBP2 CALM1 JAKMIP1 SYN2 CD24 SUGCT CKS1B CSRP2 SHISA6 COL4A6 DSCAML1 H2BC21 CTSH PPM1L SNAP91 CNKSR3 ZEB2 BRCA1 PCDH18 CRB1 HECW1 IARS1 MAML2 PILRA CENPL TSC22D4 CCN1 PCDH7 RFC3 ARPP21 SQLE STK39 RNF150 KNL1 PLP1 DNAJC9 CARMIL1 CHPF CSMD1 CCDC150 MIS18BP1 ATP1A2 IQCJ-SCHIP1 GRIA1 EPHA5 STK17B TAGLN2 RIPOR2 MT3 PRKD1 CPEB3 NDST3 IGFBP2 IFI27L2 MAPK10 NETO2 PROX1 NCAPG GABRG3 LRP4 SCD5 NR6A1 ATXN1 ST8SIA5 LRR1 EOMES GLUL PCDH15 MXD3 MT1X ST18 MAGI1 BEND4 ANXA1 PLAAT3 ZFPM2 ARX MT1F BICD1 LIMA1 GPX8 MPPED1 ARHGEF28 CCN2 SCD SNCAIP BCL7C NTRK3 SLC3A2 POLA1 NCAN SMOC1 MYT1L EYS FJX1 DAAM2 NPC2 NR4A3 BMPR1B CDCA2 NEUROD6 DENND2A CYSTM1 VRK1 MT-CYB POU6F2 TENM3 ALDH7A1 COL4A2 HES5 PRIM1 TUBA4A CD151 PFKFB3 ADGRL3 CRYAB KHDRBS2 PKM KIRREL3 KIF4A CDCA4 KIF16B CHEK1 SPRED2 AFF3 LEMD1 PPFIBP1 APCDD1 GNG11 MT-ND6 FANCD2 HERPUD1 FAT3 HS3ST4 NR2F2 CACNB2 ENO1 CXCR4 MMS22L ITPR1 LHFPL2 ANO5 CROT CDH10 SIK2 STXBP5 PELI2 CCDC80 LPL DUSP10 PKP4 SPATA6 PACRG CTNNB1 NRP2 KCNK2 GRIK2 SEC24D CD58 CNTNAP4 PEAK1 PRC1 CSRNP3 SUSD4 RPRM APBB2 PRCP KCNQ1 CKS2 CHGB LIG1 DNM3 LRRC1 GUCY1A2 HS3ST2 COL4A5 MIMS2 ZWINT MYO16 AQP4 HES6 ROBO2 GRM8 PPP1R1B SLC44A5 PLEKHH2 PRKAR2B ADAMTS9 CDKN3 TTC9B AFF1 LDHA NR4A1 CELF4 PRICKLE2 MACROD2 SLC2A13 TOX3 IQGAP1 STARD13 JUNB PLEKHG4B FHOD3 EPB41L2 TMEM97 TENT5A EMC9 GAD1 CDON SALL3 FAM241A GABRB2 PTN SORBS2 KCNH7 SGO2 NAV3 TRIB2 ARFGEF3 KIFC1 MCC MYO10 PIF1 ZBTB38 TMEM108 CFAP161 GLCE PTPRO THSD7B FAM13A PTPRG CDKN2C SFXN5 HOPX LMO7 SVIL UBE2C PDE3B CAMK2A SACK1D HMGA2 TES DEPDC1B GARNL3 SLC9A9 SPOCK1 ARAP2 SGCG BARD1 BTG3 FBLN1 INPP4B INTS6L GRIK4 TYMS RACGAP1 CA10 TGIF1 ITM2C PLK1 MYO5B ISG15 C3orf70 ECI1 LRRCC1 SNTG2 GRIN2A CALU SNX10 MZT1 ARHGEF3 MYO1D EPB41L3 RGS7BP MTHFD1L TCF7L2 SPOCK3 GPNMB NMU METRN NEFL EVI5 PRKCB SOX6 ATP1B1 PDLIM7 CAMKV VEGFA VCL CNIH2 ELOVL5 H1-2 H1-4 HS3ST5 SPATS2L PDLIM4 CKAP2 IFI6 MLF1 KLHL29 STXBP4 MFAP2 DTNA RELN ZNF704 CADM1 HUNK CCND2 TUBA1B INSYN2B SNX5 PMP2 BCHE ANP32B EMP2 SRRM4 CADPS SLC38A1 CDK2AP2 OSBPL6 ATP8A2 S100A10 VGLL3 PDE4B FILIP1L SLC16A3 TSPAN7 DNAH14 DOCK1 GLIS3 BCL2 SPP1 SLC25A5 TENM2 UBE2T KIF2C UNC5D MAP6 ECT2 DDIT3 H4C3 CBR1 BRINP3 NEBL JADE1 DIPK2A EVA1C PACS1 SVIP NSG2 SLC2A1 ECI2 SMC1A RGS7 RASSF8 DCC NIBAN1 LYPD6 SLC6A17 MFHAS1 NEUROD2 SNRPN SAMD4A TMEFF2 CPNE4 TMTC1 FUT9 SPMIP6 INAFM1 NSUN6 GAB1 FGGY RGS16 ARHGEF4 CLIC1 DLGAP2 ARNT2 POLR2A SPARCL1 CCNB1 ZIC2 ABLIM1 DCLK1 PSAT1 PRTFDC1 LIMCH1 PBX3 ITPR2 GAS7 NCAM2 CNTN1 E2F1 RAI14 MDFI ATP2B1 STAT3 WWOX ADGRV1 MCTP1 LGALS1 SMC4 PTPRK CALR SLIT3 C1orf54 SLC25A18 KCTD16 KCNH8 HS6ST3 ATAD2 HYCC1 ELMO1 ORC6 GRIA4 GRAMD1B UBE2QL1 MGLL FGF12 FAM81A PDLIM5 UHRF1 CTTNBP2 PRSS23 ZNF608 FDPS RGS6 ANOS1 AURKB ZNF385D ATF5 TSHZ3 HS3ST3B1 CXADR ITPRID1 PDE1A NDC80 HLA-C MED12L SERPINH1 DUT NCKAP5 COL4A1 ADAMTSL1 ZC3HAV1 NSG1 ESCO2 ZNF438 SH3RF3 P2RY14 PCLO SMC2 HMGCLL1 H2AZ1 ADAMTS3 ZDHHC14 KIF26B SH3RF1 LRRN3 APOD SERTAD1 NDRG1 DDAH1 CXCL14 EPHB6 MICAL3 SLC4A4 POLD3 SAPCD2 MANF HS3ST1 ABHD6 RELB CENPF NKAIN1 SMARCA1 DACH1 FANCC PPP1R17 FREM2 SLC17A7 GADD45B SRI RCN1 GFAP CLDN5 HMGB2 GRID2 ARL6IP6 TJP1 ZBTB20 KLHL5 CITED1 MT-ND1 GALNT13 SNTG1 SULF2 SMPD3 ZSWIM5 VCAN HCN1 KCNG1 FGF13 USP25 CALB2 COXFA4L2 DPP7 UNC80 RBP1 PHACTR3 NXPH1 DSCAM PLAT TTK ZNRF3 HMGCR ENTREP1 KIAA1549L CNTNAP2 DBI ATF7IP2 CLU FSTL1 RHOU UTRN USP1 DIPK1C PAG1 NRCAM ANKUB1 MYCN FIGN SLC35F1 MOB3B PDK3 EPHA3 PPFIA2 NUAK1 PTPRM SFRP2 IGFBP7 RGS17 HEXIM1 TIMP3 MT1E RANGAP1 NUSAP1 CNIH3 AP1S2 HSPB1 MDK RGL1 TCIM PPP1R3C NPAS2 AASS PARP8 EDIL3 RFX3 FBXW7 UCHL1 SNAP25 HRK GLUD1 MCUR1 CCDC7 HILPDA TANC2 CDH13 CA2 RALYL HELLS POU2F2 HES1 CDC25B HDAC9 SCFD2 DTL TAFA1 SOX11 LIMS1 ITGA4 ARID5B PLXDC2 SLC35F3 ATF3 OSBPL10 PDE4D WDR17 C8orf34 CCDC18 XBP1 KCNIP1 RASL10A INTU SRM CTDSPL PAX6 IER2 SERPINF1 WIPF1 OIP5 MKI67 NCALD RORB IGFBP5 SCN1A PID1 DIAPH3 DHFR SLC1A2 SKA3 BTBD8 IFT57 IL6ST NRP1 PEX5L MASP1 TPX2 PGK1 SCRG1 PEA15 GLI3 CACNG3 TRIB3 LRBA LRCH1 CNTRL CENPM IGSF21 KCNJ6 MAN1C1 SLC22A23 FABP7 NEK6 SDC2 GPR39 GAS1 KLF6 ADGRL2 FOXP1 SERPINI1 RHPN2 EPHA4 PCDH11X TEX14 TLE4 KHDRBS3 GAREM1 NMNAT3 GPM6B PRDM16 CD99 MBNL2 EZR ENOX2 ROBO1 MT-ATP6 ASPH SMS PLAGL1 SLC17A6 SHCBP1 BCL11A COL6A2 TOX POLR2L PRKN LRP1B FRMD3 HSP90B1 POFUT4 SGCZ FRMD4A CCDC102B CDO1 TIPARP GALNT10 SPAG16 FIBIN FNDC5 ANKFN1 CLSPN LMNA ADGRB3 DNAH11 GJA1 DNMT1 TXNIP PBK PLPPR5 ARC CRB2 H1-3 CD63 LDLRAD4 HEY1 BMP2K GPR85 ASAH1 DEPDC1 WWTR1 BCL6 PCGF5 MB21D2 NUCKS1 PCSK1N HLCS NHLH1 PRKCE GMNN TRIM58 MCUB DAB1 PRSS12 GALNT17 FAM107A TMOD1 NBPF14 GPC5 EPHA6 SNTB1 LTBP1 DOK5 BBOX1 PRPS2 ELAVL4 ADAMTSL3 NIN JAM2 RAP1GAP2 NHSL1 SNX7 TMEM182 GNAI1 CCDC85A PRKAA2 GNB4 SELENOM MT2A SMIM30 SCGB2B2 SHMT2 BACE2 PLS3 SFMBT2 PRIM2 POU3F2 PREX2 ANXA2 TSPAN13 SYBU FAM171B SESN2 HECW2 TIMP1 DUSP16 HMGN5 IQGAP2 GPR22 CCND1 GRIN2B SLC24A2 RALGPS2 MDFIC HLA-A PGM2L1 CEP112 MLIP CUX2 TUBB6 KLHL13 BLM A2M WSCD1 NFATC2 ICA1 RSPO2 TENM1 GUCY1A1 FSTL5 ENTREP2 CELF2 PIP5K1B TLE1 ATP8A1 LINGO1 GPI DDX39A PRDX6 S100A13 STMN2 GLCCI1 CEMIP2 PMAIP1 SORCS1 CHSY3 PLCL2 NFE2L2 PARD3 MCM5 TANC1 MPC1 SCLT1 HPCA CSPG5 GRK3 PCSK2 TMEM74 CD9 CA8 ADAM9 CNTLN DIRAS3 MGST1 RAB3GAP2 DOP1B ABTB2 CEMIP WWC1 CRY1 ERC2 STK32B CENPK LHFPL6 CRYM LPP CCDC85B MSMO1 RARB GALNT15 CHCHD10 ARHGAP20 OPCML RYR3 ENOX1 NPY MTUS2 PARD3B SH3BP5 DOK6 SLC6A15 TPST1 NDRG2 DTYMK RANBP17 CPEB2 CKAP5 PFN1 FKBP1B GAP43 MAGI2 FMN1 IER3 RIC3 GADD45G MEF2C TMEM196 CNKSR2 GALNT18 FLRT3 ARL15 SLC44A1 ITPRID2 CDR2 MAL2 PPP2R2C TMSB4X ZNF860 ITGA2 ANO6 DLG1 C21orf58 GNG3 THRB RAI2 SLC7A11 GINS2 DLGAP5 SLC1A3 LAMA2 COLEC12 CDK2 ARHGAP15 COPRS HIVEP2 DGKI GNG4 LRFN5 CCDC171 ISOC2 MAPT DPP10 ZNRF2 EMX2 MT-ND5 LIFR FBXO16 TTYH2 TM7SF2 PDGFRB KCTD12 GRM5 HSPA5 APOE KCNN3 COL11A1 NCAPD3 PHGDH FN1 DGKH FRMD5 MAPK4 ETV6 EDA TEAD1 HES4 FBXO5 TMEM98 MSRA COG6 SLC6A1 BRIP1 ANO4 MICA RNF168 DLX1 ACTA2 EFNA5 H2AZ2 OSTN BRINP1 NEK2 ARHGAP42 NEFM SLCO1C1 PLEKHA5 PITPNC1 ZFP36L1 BLVRB ARHGAP29 SLC8A2 EPM2A DPP6 TENM4 PDGFD PRXL2A BCAN DACT1 AURKA CASP3 FRMD4B CYRIA CENPP QTMAN SOAT1 S100A16 GPR158 NOS1AP GRIP1 GABBR2 XPR1 MYC SLC13A3 ZDHHC2 RHBDL3 SDK1 SYP LDLRAD3 B3GAT1 RAD51B CALN1 PLCL1 PLPPR1 CDKN2D ANKRD44 DISP3 SATB2 HFM1 PDPN TLN2 BICDL1 MPPED2 PLAAT1 SPTBN1 PTPN13 TPD52L1 FSTL4 SCGN AHI1 CRYBG3 CTNND2 TUBA1C KIF18B GAPDH FERMT2 ARHGAP24 AMPH IFI44L KIF18A HSD17B12 CAMKMT RND3 ASIC2 NES AKAP13 PMP22 MMP16 NWD2 C12orf75 CAV1 S100A6 ST6GALNAC5 EML6 PPP3CA CEP70 GRM3 CENPN BTBD17 HMGB1 RIMS1 KCNIP4 CRISPLD1 EZH2 REST MICAL2 MEST TMEM132B HIRIP3 RPS6KA3 NTM PDGFC SHANK2 ID2 PLCE1 SHLD2 XYLT1 ST3GAL6 ATAD5 CENPW SOX9 DPH6 PCBP3 RIMBP2 PHACTR2 DARS1 TNFRSF12A PRDM8 NELL2 RTN1 PAM ZNF827 NGEF CKB LINGO2 RAB3A TNIK SPHKAP CHP1 TUBB4B NTRK2 ADAMTS19 CACNB4 CDC20 CD44 LGALS3 VAMP5 RAB3C STK17A LDB2 FOS SORBS1 LMNB1 AFF2 PALMD CAVIN1 SOBP ASCC3 GPX4 P3H2 BICC1 EFR3A CDH18 CNTNAP3B STIL SYN3 ST8SIA1 SCN2A NRG1 H2BC5 LRRTM4 ANKS1B IL33 PCSK5 APBA1 XRCC2 PTCHD4 BST2 GTSE1 BUB1 DLG2 GNG12 GEN1 PRRX1 EEPD1 CXXC5 MAD2L1 HS6ST2 ARL1 SNCB FLNB KIAA1217 LRRC7 OSBPL1A ADAMTS6 ARHGDIB LMO3 RFX2 SORCS3 CDH12 PLPPR4 PTPRN2 GPRIN3 TROAP P4HA2 CHN1 DPYD SMYD3 SLCO3A1 KANK1 BCL11B SHISA2 SLC44A3 EXT1 SEMA6D HSD17B11 TSPYL2 TOP2A ARHGAP11A SLIT1 SLIT2 PEG10 DUSP1 G2E3 NAALADL2 PER3 NCAPD2 FNIP2 LYST NRXN1 ELAVL2 SPDYA KCNB1 TCEAL5 STOM CLSTN2 CPLX2 RHOC CSKMT CDH6 IGSF11 GSN FGFR2 SH3GL3 NFIA DCBLD2 B2M MCM2 THSD7A SYNE2 FBXL5 P4HB GALNT14 GAD2 CPNE5 VSNL1 SYNDIG1 TRPS1 WIPF3 RASL11B HOMER1 PDE8A CACNA1D CDH20 BACH2 GPR137C TMOD2 GPSM2 SAMD5 S1PR1 LAPTM4B MAPRE2 MTCL1 YAP1 PDZRN4 CFAP210 GRIK1 PHACTR1 TAFA5 RADX ENO2 KIF20B ATG9B GPR137B NRXN3 MBNL1 NDST4 JUN STXBP3 RGS20 FAM111A ESRRG DNA2 MCM3 HMGCS1 ST6GALNAC3 FBXL17 ZC3H12C APOLD1 PCDH9 TMEM106C CEBPD SLC8A1 RUNX1T1 ITGAV PTTG1 CHRM2 CDK14 DYNC2H1 MDGA2 SEMA5A ASPM LRRN2 HLA-B THY1 BAALC SFRP1 PLD5 GAB2 CACNA1E DDIT4 CHL1 AKR7A2 MMAB ANP32E GRIA2 PCP4 H2AX SPHK1 FRAS1 PRKX CNTN5 SYT1 GEM IMMP2L DDR2 CNN3 MAN2A1 HEG1 AGBL4 RPS27L KLHL4 REEP3 ZNF385B TNC TMEM164 NAMPT CSGALNACT1 ID4 PALLD PGF SDCBP ZNF804B CCNA2 CPEB4 IL1RAPL2 CROCC ARRDC4 RHOJ GRM7 SLA NUFIP2 MSI2 CDC14B CARS1 TMEM45A NHERF1 ZNF367 ELN LIN7A CCSER1 PARM1 CALY TMPO KPNA2 NR4A2 PRNP NDP MAP3K14 FOXN2 R3HDM1 CDK1 CIB1 GADD45A UBE2S CSMD3 SLC41A2 ADCY8 UNC5C GABRG2 TIAM2 PIEZO2 EYA4 LAMC1 LRRTM3 FDFT1 PRAG1 FZD6 CD47 PIMREG INSIG2 RNASEH2B STXBP6 SHTN1 ENC1 LCORL FRMPD4 MRAP2 SEZ6L CENPE CTNNA3 EPS8 BEX5 LZTS1 ARID5A PAK5 CDCA3 MARK1 CDC42EP3 MT-ND3 MYO3A NRN1 PLXNA2 LITAF GLYATL2 UBE2E2 NRG3 TUBB2A PRR11 EMP3 ELAPOR1 STXBP5L MN1 NLGN1 PCDH17 NEO1 KIF23 NOTCH2 EPB41L4A CREB5 BBC3 KIF11 SPIDR SYNPR MAP1A NPTX1 CEP192 SOX3 OCIAD2 LAMA1 KIF13A RRM1 MMD2 CYTH3 KLF10 DBF4 CDH7 WIPI1 TNFRSF19 CHST3 KCNT2 SQSTM1 TRPC4 ASTN2 EBF1 MYO1B PTPRD XYLB LAMA4 HAT1 CACNA1A SPART SEMA3C KCTD8 PCDH19 LRIF1 KIF14 ANGPTL4 NEXN KCNMA1 KCNB2 COMMD4 MOXD1 RFX4 UNC79 PPARA MND1 COL18A1 DYNC1I1 TRPC5 IFITM2 SLCO5A1 ZFP36L2 CCDC91 AZIN2 GLRA2 COL25A1 ATP1A1 SLITRK4 EGFR NYAP2 XKR4 TAFA2 DGKB ADRA2A
Column: EMBJ-41-e111118-s002.xlsx-Sheet1-gene
Caption: the fetal brain as the reference data and constructed modules from co‐expressed genes (Dataset **EV2**)  Dataset EV2  Click here for additional data file

Paper: PMC9433936 (part 2 of 2)
